Paper: PMC12375645
Gene lists read by software from the paper's tables and supplementary files (Rummagene). Names were converted to human gene symbols, whatever the organism studied; row order is not kept.

Column: fimmu-16-1628031.nxml-Table_2-Adaptive_helper_cytokines
Genes (10): IL9, IL4, IL6, IL17A, IL5, IL22, IL2, IL13, IL17F, IL10

Column: fimmu-16-1628031.nxml-Table_2-Angiogenesis_and_growth_factors
Genes (5): CCL2, EGF, PIGF, VEGFA, TSLP

Column: fimmu-16-1628031.nxml-Table_3-Marker
Genes (21): THBD, FOXP3, ITGA1, KLRD1, KLRC1, CD4, ENTPD1, IL7R, NCAM1, EOMES, CD19, KLRB1, CD69, CCR7, ITGAE, CD14, IL3RA, CTLA4, PTPRC, KIT, LILRB1

Column: Table1.docx-0-Analyte
Genes (18): TSLP, IL11, IL2, IL18, IL6, EGF, IL10, IL22, IL15, PIGF, IL5, IL13, IL9, IL17F, IL17A, IL27, VEGFA, CCL2

Column: Table1.docx-2-Analyte
Genes (17): IL2, EGF, VEGFA, CCL2, IL6, IL5, IL11, IL17F, IL17A, TSLP, IL22, IL9, IL18, IL10, IL15, PIGF, IL13
